Paper: PMC5805692
Gene lists read by software from the paper's tables and supplementary files (Rummagene). Names were converted to human gene symbols, whatever the organism studied; row order is not kept.

Column: 41598_2018_Article_21065.nxml--Genes
Caption: cancer cells under shikonin treatment, different human breast cancer cell lines, MCF-7, SK-BR-3 and MDA-MB-23**1**  Differentially expressed common genes after shikonin treatment by MCF-7, SK-BR-3, and MDA-MB-231 cells. (log2 ratio)RMRPHSPA6HMOX1PGFHSPA1AHSPA1BATF3DNAJB1OSGIN1TNFSF9PPP1R15AARCMIR22,MIR22HGSNAI1RN7SKUBCIER5MAFFZFAND2ASESN2CDKN1AHSPH1BAG3IDI2-AS1SIK1DUSP2DUSP1GADD45GPIM1MAP1LC3BSLC25A25OSER1TSPYL2RND3MAP1LC3B2CSRNP1RN7SL1ETAA1
Genes (33): ARC, ATF3, BAG3, CDKN1A, CSRNP1, DNAJB1, DUSP1, DUSP2, ETAA1, GADD45G, HMOX1, HSPA1A, HSPA1B, HSPA6, HSPH1, IER5, MAFF, MAP1LC3B, MAP1LC3B2, OSER1, OSGIN1, PGF, PIM1, PPP1R15A, RND3, SESN2, SIK1, SLC25A25, SNAI1, TNFSF9, TSPYL2, UBC, ZFAND2A
